Paper: PMC7855711
Source: Rummagene, which extracts columns of genes from supplementary tables. Genes are given as human symbols even where the study used another organism, and not in the table's order.

Column: DataSheet_1.xlsx-Tab_S2_PCR_Primers-PCR_primers_for_the_lncRNAs_and_mRNAs_analyzed_in_this_study
Caption: a negative correlation of expression with LINC00483 by using the TCGA COAD dataset ( **Table S3**)  Click here for additional data file
Genes (29): PRKAA1 ANKRD40CL SMIM31 VIM GALNT3 MIER3 MMP7 ZDHHC9 HIGD2A TPD52 CTNNA1 DSP PPIA ZEB1 RNF43 ARL4A HNF4A PLS1 ADD3 CD9 EPCAM SRPK1 CC2D1A TUG1 EIF6 SH3YL1 VDR USP7 ACVR1B

Column: DataSheet_1.xlsx-Tab_S4-miR-30a-5p-mRNA_target
Caption: a negative correlation of expression with LINC00483 by using the TCGA COAD dataset ( **Table S3**)  Click here for additional data file
Genes (9): PLS1 RPS6KA3 DSP EPB41L4B TPD52 CMAS SPATA2 FBXO34 CNNM4

Column: DataSheet_1.xlsx-Tab_S6-miR-302c-3p-mRNA_target
Caption: a negative correlation of expression with LINC00483 by using the TCGA COAD dataset ( **Table S3**)  Click here for additional data file
Genes (6): DCTPP1 ARHGEF5 VDR ARL4A FZD5 ADD3

Column: DataSheet_1.xlsx-Tab_S7-miR-330-5p-mRNA_target
Caption: a negative correlation of expression with LINC00483 by using the TCGA COAD dataset ( **Table S3**)  Click here for additional data file
Genes (12): APPL2 TSPAN3 CEBPA RNF43 CC2D1A ZDHHC9 MGLL FUT4 HIGD2A ABCC3 ACVR1B SMAP1

Column: DataSheet_1.xlsx-Tab_S9-miR-544a-mRNA_target
Caption: a negative correlation of expression with LINC00483 by using the TCGA COAD dataset ( **Table S3**)  Click here for additional data file
Genes (21): EPCAM CHMP4B LRRC1 SLC35A3 RAPGEFL1 AXIN2 CD9 CXCL14 ST14 CMAS MIER3 MYORG TMEM106C TOX3 DSP FAM171A1 GALNT3 SPATA2 CEBPG NRARP BCL11B

Column: fonc-10-614455.nxml--miRNA
Caption: and Methods.” By this approach, we obtained a list of potential LINC00483:miRNA:mRNA molecular axes. **Table 4**  Predicted LINC00483 molecular axes in colorectal cancer (CRC)miR-30a-5pPLS1TPD52miR-205-3pmiR-302c-3pVDRmiR-330-5pCC2D1AHIGD2ARNF43ZDHHC9miR511-5pUSP7miR-544aDSPEPCAMGALNT3MIER3miR-1231EIF6miR-3619-5pADD3SRPK1
Genes (15): DSP ZDHHC9 USP7 SRPK1 RNF43 HIGD2A TPD52 GALNT3 ADD3 EIF6 MIER3 EPCAM VDR CC2D1A PLS1
